Paper: PMC6363037
Source: Rummagene, which extracts columns of genes from supplementary tables. Genes are given as human symbols even where the study used another organism, and not in the table's order.

Column: kcam-12-06-1393591.nxml--Pathway
Caption: various signalling pathways and kinases responsible for the regulation of MCL-1 is provided in **Table 1**  Extracellular and intracellular regulation of MCL-1 function. The effects of extracellular and intracellular signalling (signalling pathways) on MCL-1 transcription in various cellular contextsIL3IL7IL6IL15IL5SCFBCR-ABLER StressHypoxiaIntegrated stress response
Genes (7): IL5, KITLG, ABL1, IL3, IL15, IL7, IL6
